Paper: PMC12436234
Gene lists read by software from the paper's tables and supplementary files (Rummagene). Names were converted to human gene symbols, whatever the organism studied; row order is not kept.

Column: BJH-207-1133-s001.docx-0-Target
Genes (11): CD4, CCR5, MRC1, FCER2, CD80, CD83, CCR2, CCR6, CD163, CCR7, CD14
